Paper: PMC12661834
Source: Rummagene, which extracts columns of genes from supplementary tables. Genes are given as human symbols even where the study used another organism, and not in the table's order.

Column: 40360_2025_1033_MOESM3_ESM.xlsx-Cytohubba-name
Genes (181): PDE5A, CTSB, HIF1A, SRD5A1, HSD17B3, PSEN1, CYP19A1, CTNNB1, MAPK8, CACNA1B, HDAC8, PRKCA, TBXA2R, CDK5, MME, PSEN2, PRKCD, GABRB2, CDK2, COL18A1, KIF11, FPR1, APP, MAOB, KDR, TLR4, VCP, ERCC1, CDK4, KDM1A, CCND1, KCNH2, SELE, BACE1, HTR2C, MIF, PGR, XDH, ESR2, KCNMA1, CASP6, VCAM1, NOS3, PPARG, BRAF, NOS2, PIK3CD, TTR, CCNE1, CTSK, COMT, IGF1R, GRK2, GSK3B, CASP3, ACE, BCL2, FTO, PTPN11, IGFBP3, CAPN2, TERT, F2, LCK, SLC6A3, SCN5A, HDAC4, HSP90AA1, INSR, ILK, ADA, TGFBR2, NR3C1, NOS1, PLAU, TRPA1, TGFBR1, PDE4A, FLT1, HTR2A, GSR, MEN1, SLC6A4, ERN1, REN, ADAM17, MAP2K1, EGFR, HDAC6, NR3C2, LRRK2, TNFRSF1A, JAK2, CDK1, KEAP1, ERCC5, ABL1, PIK3R1, PTGS1, CYP27B1, GRM1, GSTM1, CHRM2, ERBB2, KCNK3, HTR1A, MMP1, SHH, PLK1, SMAD3, ESR1, TLR2, PPARA, HDAC2, PIK3CG, AHR, PTGS2, CXCR3, IDH1, SLC16A1, SCARB1, CD38, STAT3, TYR, TLR7, SCN10A, DNMT3B, SRD5A2, SELP, TACR3, EPAS1, CASP2, BCHE, BRD4, PARP1, AR, PIK3CA, SELL, CXCL8, ABCG2, BCL2L1, MET, DRD2, TSPO, AGTR1, CASP1, CTSL, CASP8, ACE2, MAPK14, TRPC6, FABP4, HMGCR, ICAM1, ECE1, DUSP16, MPO, MMP9, ADORA2A, SLC2A3, OGA, STAT1, NR1H2, MAOA, SLC2A1, TLR9, CFTR, MMP2, TRPV1, LDHA, FGFR1, EP300, NQO1, AKT1, AVPR2, PTPRC, PDE10A, IDO1, CNR1, SRC, NOX4

Column: 40360_2025_1033_MOESM3_ESM.xlsx-MCODE-name
Genes (34): CASP8, STAT3, JAK2, AR, CCND1, CDK4, MAPK14, MMP2, PARP1, ICAM1, PPARG, CTNNB1, KDR, CXCL8, AKT1, BCL2L1, SRC, TLR4, BRAF, PGR, CDK2, IGF1R, PTGS2, HIF1A, EP300, ERBB2, PTPRC, ESR1, HSP90AA1, CASP3, MMP9, MET, BCL2, APP
